Paper: PMC13586391
Gene lists read by software from the paper's tables and supplementary files (Rummagene). Names were converted to human gene symbols, whatever the organism studied; row order is not kept.

Column: 41467_2026_76838_MOESM5_ESM.xlsx-WT_Community_0-gene_a
Genes (100): ADAM10 ADCY9 AGRN APOE APP ARF6 BMPR1B BMPR2 CADM3 CALR CHL1 CNTN2 CNTN5 COL11A1 COL18A1 COL1A1 COL2A1 COL3A1 COL4A1 COL5A2 DCC DLK1 DLL1 DLL3 DSCAM EFNA2 EFNA4 EFNA5 EFNB2 EPHA3 EPHA4 EPHB1 EPHB2 EPHB3 FAT4 FGF19 FGFR1 FGFR2 FGFR3 FN1 FZD2 GNAI2 GPC1 GPC4 GPI HLA-A HRAS HSP90B1 IGF2 IGFBP4 INSR ITGB1 KITLG LRP6 LRPAP1 MDK MFNG MIF NCAM1 NCAN NEO1 NLGN1 NLGN2 NOTCH1 NOTCH2 NRP2 NRXN1 NRXN2 NTN1 NUCLEOLIN NXPH1 OLFM2 OPRL1 PLXNA2 PLXNA3 PLXNB2 PSAP PSEN1 PTDSS1 PTN PTPRA PTPRF PTPRS PTPRZ1 RELN RGMB RXRA SDC3 SEMA5A SEMA5B SEMA6A SLIT1 SLIT2 SMAD3 SPARC SPTBN2 TFRC TNFRSF21 TXLNA UNC5C

Column: 41467_2026_76838_MOESM5_ESM.xlsx-WT_Community_0-gene_b
Genes (113): ACKR3 AMFR APLP1 APLP2 APOE APP ARF1 ATP1A3 B2M CACNA1C CADM1 CD47 CDH2 CNR1 COL18A1 DAG1 DCC DCHS1 DDR1 DLK1 DLL3 EDNRB EFNA4 EFNA5 EFNB1 EFNB2 EFNB3 EPHA3 EPHA4 EPHA5 EPHB1 EPHB3 F2R FABP5 FBLN1 FGF13 FGF14 FGFR1 FGFR2 FGFR3 FLRT3 FSTL5 FZD8 GNAI2 GNAS GPC1 IGF1R IGF2R IGFBP4 IGFBPL1 INSR ITGA6 ITGB1 JAM3 JMJD6 L1CAM LGALS1 LRP1 LRP8 LRRC4B LRRN3 MDK MFAP2 MTMR4 NAMPT NCAM1 NCSTN NEO1 NLGN1 NLGN2 NOTCH1 NOTCH2 NOTCH3 NRCAM NRXN2 NTN1 NTRK3 NXPH1 PLXNA1 PLXNA4 PNOC PSEN1 PTN PTPRA PTPRS PTPRZ1 RGMA RGMB ROBO1 ROBO2 RPSA SDC3 SEMA3A SEMA4G SEMA5A SEMA5B SEMA6A SFRP1 SMAP1 SORBS1 SORT1 SPTAN1 STX1A STX4 TGS1 TIMP2 TSPAN14 TSPAN5 UNC5D VCAN VLDLR WNT7A YBX1

Column: 41467_2026_76838_MOESM5_ESM.xlsx-WT_Community_7-gene_a
Genes (115): ACKR3 ADAM10 ADCY9 AGRN APP ARF6 BMP1 BMPR1B BMPR2 CADM3 CALR CHL1 CNTN1 CNTN2 CNTN5 COL11A1 COL18A1 COL1A1 COL2A1 COL3A1 COL4A1 COL5A2 DCC DLK1 DLL1 DLL3 DSCAM EFNA2 EFNA5 EFNB2 EPHA3 EPHA4 EPHB1 EPHB2 EPHB3 FAT4 FGF13 FGF19 FGFR1 FGFR2 FGFR3 FN1 FSTL1 FZD2 GDF11 GNAI2 GPC1 GPC3 GPC4 GPI GRN HLA-A HRAS HSP90B1 IGF1R IGF2 IGFBP4 IL18 INSR ITGB1 KITLG L1CAM LAMP1 LRP6 LRPAP1 MDK MFNG MIF NCAM1 NCAN NEO1 NLGN1 NLGN2 NOTCH1 NOTCH2 NOTCH3 NRP1 NRP2 NRXN1 NRXN2 NTN1 NUCLEOLIN NXPH1 OLFM2 OPRL1 PENK PLAT PLXNA2 PLXNA3 PLXNB2 PSAP PSEN1 PTDSS1 PTN PTPRA PTPRF PTPRS PTPRZ1 RELN RGMB RXRA SDC3 SDK2 SEMA5A SEMA5B SEMA6A SLIT1 SLIT2 SMAD3 SPARC SPTBN2 TFRC TNFRSF21 TSPAN12 TXLNA

Column: 41467_2026_76838_MOESM5_ESM.xlsx-WT_Community_7-gene_b
Genes (140): ACKR3 ACTR2 AMFR APLP1 APLP2 APP ARF1 ATP1A3 B2M BMP1 BMPR1A BMPR2 CACNA1C CADM1 CD47 CD81 CDH2 CELSR1 CNR1 CNTN1 CNTN2 COL18A1 CXCL12 DAG1 DCC DCHS1 DDR1 DIP2A DLK1 DLL3 DRAXIN EDNRB EFNA5 EFNB1 EFNB2 EFNB3 EPHA3 EPHA4 EPHA5 EPHB1 EPHB3 F2R FABP5 FAM3C FBLN1 FGF13 FGF14 FGFR1 FGFR2 FGFR3 FLRT3 FSTL5 FZD8 GDF11 GFRA1 GNAI2 GNAS GPC1 GPC3 IGF1R IGF2R IGFBP4 IGFBPL1 IL1RAPL1 INSR ITGA6 ITGB1 JAG2 JAM3 JMJD6 L1CAM LGALS1 LRP1 LRP10 LRP8 LRRC4B LRRN3 MDK MFAP2 MTMR4 NAMPT NCAM1 NCSTN NEO1 NID1 NLGN1 NLGN2 NOTCH1 NOTCH2 NOTCH3 NRCAM NRXN2 NTN1 NTRK3 NXPH1 OGFR OPRL1 OPRM1 PLXNA1 PLXNA4 PNOC PSEN1 PTN PTPRA PTPRS PTPRU PTPRZ1 RGMA RGMB ROBO1 ROBO2 RPSA SCN8A SDC3 SEMA3A SEMA3C SEMA3F SEMA4G SEMA5A SEMA5B SEMA6A SFRP1 SLITRK1 SMAP1 SORBS1 SORL1 SORT1 SPTAN1 STX1A STX4 TGS1 TIMP2 TSPAN12 TSPAN14 TSPAN5 UNC5D VCAN VEGFB WNT7A YBX1

Column: 41467_2026_76838_MOESM5_ESM.xlsx-WT_Community_11-gene_a
Genes (99): ABCA1 ADAM10 ADAM17 ADCY9 AGRN APOE APP ARF6 BMPR1B BMPR2 CALR COL11A1 COL18A1 COL1A1 COL1A2 COL2A1 COL3A1 COL4A2 COL5A2 COL6A1 DCC DLK1 DLL1 DLL3 EFNA2 EFNA4 EFNA5 EFNB2 EPHA3 EPHA4 EPHB1 EPHB2 FAT4 FGF13 FGF19 FGFR1 FGFR2 FGFR3 FN1 FZD2 GNAI2 GPC1 GPC3 GPC4 GPR19 GRN GSTP1 HLA-A HRAS HSP90B1 IGF1R IGF2 IGFBP4 INSR ITGA6 ITGB1 LAMA1 LAMB2 LAMP1 LRP6 LRPAP1 MDK MFNG MIF NCAM1 NCAM2 NCAN NLGN1 NOTCH1 NOTCH2 NRXN1 NRXN2 NTN1 NUCLEOLIN NXPH1 PLXNA2 PLXNA3 PLXNB2 PSAP PSEN1 PTN PTPRA PTPRF PTPRS RGMB RPSA RXRA SDC1 SDC3 SEMA5A SEMA5B SEMA6A SLIT1 SLIT2 SMAD3 SPARC SPTBN2 TFRC TXLNA

Column: 41467_2026_76838_MOESM5_ESM.xlsx-WT_Community_11-gene_b
Genes (113): ACKR3 ADAM17 ADAM9 APLP1 APLP2 APOE ARF1 B2M CACNA1C CADM1 CD81 CDH2 CELSR1 COL18A1 COL5A1 DAG1 DCC DCHS1 DDR1 DLK1 DLL3 EDNRB EFNA4 EFNA5 EFNB1 EFNB2 EFNB3 ENHO EPHA3 EPHA4 EPHA5 EPHB1 ERBB4 F2R FABP5 FAM3C FGF13 FGFR1 FGFR2 FGFR3 FLRT3 FZD8 GFRA1 GNAI2 GPC1 GPC3 IGF1R IGF2R IGFBP4 IGFBPL1 INSR ITGA6 ITGB1 JAM3 LAMA1 LAMB2 LGALS1 LIN7C LRP1 LRP8 LRRC4B MDK MEGF10 MFAP2 MTMR4 NAMPT NCAM1 NCSTN NEO1 NLGN1 NLGN2 NOTCH1 NOTCH2 NOTCH3 NRCAM NRXN2 NTN4 NXPH1 PLXNA1 PLXNA4 PSEN1 PTN PTPRA PTPRS PTPRZ1 RGMA RGMB RIMS2 ROBO1 ROBO2 RPSA S1PR1 SCARB1 SCN8A SDC1 SDC3 SEMA4C SEMA5A SEMA5B SEMA6A SFRP1 SMAP1 SORBS1 SORT1 SPTAN1 STX4 TIMP2 TRAF2 TSPAN14 TSPAN5 VCAN WNT7A YBX1

Column: 41467_2026_76838_MOESM5_ESM.xlsx-DKO_Community_0-gene_a
Genes (98): ABCA1 ADAM10 ADCY9 AGRN APP ARF6 BMP1 BMPR1B BMPR2 CACNA1C CADM3 CALR CHL1 CNTN1 CNTN2 CNTN5 COL11A1 COL1A1 COL2A1 COL3A1 COL4A1 COL5A2 DCC DLK1 DLL1 DLL3 DSCAM EFNA2 EFNA5 EFNB2 EPHA3 EPHA4 EPHB1 EPHB2 FAT4 FGF19 FGFR1 FGFR2 FGFR3 FN1 FZD2 GNAI2 GPI HLA-A HRAS HSP90B1 IGF2 IGFBP4 INSR ITGB1 JAG1 KITLG L1CAM LRP6 LRPAP1 MDK MFNG MIF NCAM1 NCAN NEO1 NLGN1 NLGN2 NOTCH1 NOTCH2 NRP1 NRP2 NRXN1 NRXN2 NTN1 NUCLEOLIN NXPH1 OLFM2 OPRL1 PLXNA2 PLXNA3 PLXNB2 PSAP PTDSS1 PTN PTPRA PTPRF PTPRS PTPRZ1 RELN RGMB ROBO3 SDC3 SEMA3E SEMA5A SEMA5B SEMA6A SLIT1 SLIT2 SMAD3 SPARC SPTBN2 TNFRSF21

Column: 41467_2026_76838_MOESM5_ESM.xlsx-DKO_Community_0-gene_b
Genes (115): ACKR3 AMFR APLP1 APLP2 APP ARF1 ATP1A3 BMP1 BMPR1A CACNA1C CADM1 CD47 CDH2 CNR1 CNTN1 CNTN2 DAG1 DCC DCHS1 DDR1 DLK1 DLL3 EDNRB EFNA5 EFNB1 EFNB2 EFNB3 EPHA3 EPHA4 EPHA5 EPHA7 EPHB1 F2R FBLN1 FGF13 FGF14 FGFR1 FGFR2 FGFR3 FLRT3 FSTL5 FZD8 GNAI2 GNAS GPC1 IGF1R IGF2R IGFBP4 IGFBPL1 INSR ITGA6 ITGB1 JAG1 JAM3 JMJD6 L1CAM LGALS1 LIN7C LRP1 LRP8 LRRC4B LRRN3 MDK MEGF10 MFAP2 MTMR4 NAMPT NCAM1 NCSTN NELL2 NEO1 NLGN1 NLGN2 NOTCH1 NOTCH2 NOTCH3 NRCAM NRP2 NRXN2 NTN1 NTRK3 NXPH1 PLXNA1 PLXNA4 PNOC PTN PTPRA PTPRS PTPRZ1 RGMA RGMB RIMS1 RIMS2 ROBO1 ROBO2 ROBO3 RPSA SDC3 SEMA3A SEMA3E SEMA3F SEMA5A SEMA5B SEMA6A SFRP1 SMAP1 SORBS1 SORT1 SPTAN1 TIMP2 TSPAN14 TSPAN5 VCAN VEGFB YBX1

Column: 41467_2026_76838_MOESM5_ESM.xlsx-DKO_Community_7-gene_a
Genes (128): ABCA1 ADAM10 ADCY9 AGRN AGRP APP ARF6 ATRN BMP1 BMP7 BMPR1B BMPR2 CADM3 CALR CHL1 CNTN5 COL11A1 COL18A1 COL1A1 COL1A2 COL2A1 COL3A1 COL4A1 COL5A2 COL6A2 DCC DLK1 DLL1 DLL3 DSCAM EDIL3 EFNA2 EFNA5 EFNB2 EPHA3 EPHA4 EPHB1 EPHB2 EPHB3 FAT4 FGF13 FGF19 FGFR1 FGFR2 FGFR3 FN1 FZD2 GDF11 GLRA2 GNAI2 GPC1 GPC3 GPC4 GPI GRN HLA-A HRAS HSP90B1 IGF1R IGF2 IGFBP4 INSR ITGA6 ITGAV ITGB1 JAG1 JAM2 KITLG LAMB2 LAMC1 LAMP1 LPL LRP6 LRPAP1 MDK MFNG MGRN1 MIF NCAM1 NCAM2 NCAN NEO1 NLGN1 NLGN2 NLGN3 NOTCH1 NOTCH2 NOTCH3 NRP1 NRP2 NRXN1 NRXN2 NTN1 NUCLEOLIN NXPH1 OLFM2 OPRL1 PLAT PLXNA2 PLXNA3 PLXNB2 POMC PSAP PTDSS1 PTN PTPRA PTPRF PTPRS PTPRZ1 RAMP2 RELN RGMB ROBO3 RPSA RXRA SDC1 SDC3 SEMA3E SEMA5A SEMA5B SERPINE2 SLC18A2 SLIT1 SLIT2 SMAD3 SPARC SPTBN2 TXLNA

Column: 41467_2026_76838_MOESM5_ESM.xlsx-DKO_Community_7-gene_b
Genes (152): ACKR3 ACTR2 ACVR1B ADAM9 ADCYAP1R1 ALCAM AMFR ANTXR1 APLP1 APLP2 APP ARF1 ASIP ATP1A3 AXL BMP1 BMP7 BMPR1A BMPR2 CADM1 CALR CD47 CD81 CDH10 CDH2 CNR1 COL18A1 COL5A1 DAG1 DCC DCHS1 DDR1 DLK1 DLL3 DRAXIN EDNRB EFNA5 EFNB1 EFNB2 EFNB3 EPHA3 EPHA4 EPHA5 EPHA7 EPHB1 EPHB3 F2R FABP5 FAM3C FBLN1 FBN1 FGF13 FGF14 FGF9 FGFR1 FGFR2 FGFR3 FLRT3 FSTL5 FZD8 GDF11 GFRA1 GNAI2 GNAS GPC1 GPC3 IGF1R IGF2R IGFBP4 IGFBPL1 INSR ITGA6 ITGAV ITGB1 JAG1 JAG2 JAM3 JMJD6 L1CAM LAMB2 LGALS1 LIN7C LRP1 LRP10 LRP8 LRRC4B LRRN3 MDK MEGF10 MFAP2 MFGE8 MTMR4 NAMPT NCAM1 NCSTN NELL2 NEO1 NLGN1 NLGN2 NLGN3 NOTCH1 NOTCH2 NOTCH3 NRCAM NRP2 NRXN2 NTN1 NTN4 NTRK3 NXPH1 OPRL1 PLXNA1 PNOC POMC PTH1R PTN PTPRA PTPRK PTPRS PTPRU PTPRZ1 RGMA RGMB RIMS1 RIMS2 ROBO1 ROBO2 ROBO3 RPSA SCN8A SDC1 SDC3 SEMA3A SEMA3E SEMA3F SEMA5A SEMA5B SEMA6A SFRP1 SLITRK1 SMAP1 SORBS1 SORT1 SPTAN1 STX1A TGS1 TSPAN14 TSPAN5 UNC5B VCAN VEGFB YBX1

Column: 41467_2026_76838_MOESM5_ESM.xlsx-DKO_Community_11-gene_a
Genes (82): ABCA1 ADAM10 ADCY9 AGRN APP ARF6 BMPR1B BMPR2 CALR CNTN2 COL11A1 COL1A1 COL2A1 COL3A1 COL4A1 COL5A2 DCC DLK1 DLL1 DLL3 EFNA2 EFNA5 EFNB2 EPHA3 EPHA4 EPHB1 EPHB2 FAT4 FGFR1 FGFR2 FGFR3 FN1 FZD2 GNAI2 GPI GRN HLA-A HRAS HSP90B1 IGF2 IGFBP4 INSR ITGB1 JAG1 LAMP1 LRP6 LRPAP1 MDK MFNG MIF NCAM1 NCAN NEO1 NLGN1 NLGN2 NOTCH1 NOTCH2 NRP1 NRXN1 NRXN2 NTN1 NUCLEOLIN NXPH1 OLFM2 PLXNA2 PLXNA3 PLXNB2 PSAP PSEN1 PTN PTPRA PTPRF PTPRS RGMB SDC3 SEMA5A SEMA5B SLIT1 SLIT2 SMAD3 SPARC SPTBN2

Column: 41467_2026_76838_MOESM5_ESM.xlsx-DKO_Community_11-gene_b
Genes (90): ACKR3 AMFR APLP1 APLP2 APP ARF1 CADM1 CD47 CDH2 CNTN2 DAG1 DCC DCHS1 DDR1 DLK1 DLL3 EFNA5 EFNB1 EFNB2 EPHA3 EPHA4 EPHA5 EPHA7 EPHB1 F2R FAM3C FBLN1 FGF13 FGF14 FGFR1 FGFR2 FLRT3 FZD8 GNAS GPC1 IGF1R IGFBP4 IGFBPL1 INSR ITGA6 ITGB1 JAG1 JAM3 LGALS1 LIN7C LRP1 LRP8 LRRC4B MDK MFAP2 MTMR4 NAMPT NCAM1 NCSTN NEO1 NLGN1 NLGN2 NOTCH1 NOTCH2 NOTCH3 NRCAM NRXN2 NXPH1 PLXNA1 PTN PTPRA PTPRS PTPRZ1 RGMA RGMB RIMS2 ROBO1 ROBO2 RPSA SDC3 SEMA3E SEMA5A SEMA5B SEMA6A SFRP1 SMAP1 SORBS1 SORT1 SPTAN1 TIMP2 TSPAN14 TSPAN5 VCAN VEGFB YBX1
